Gene lists read by software from the paper's tables and supplementary files (Rummagene). Names were converted to human gene symbols, whatever the organism studied; row order is not kept.

Genes (34): ANK1, ARPP21, ATP6V1C2, COL27A1, CTDSP1, CTDSPL, DGCR8, EGFL7, EPHA7, HTR4, ITGAV, LYRM7, MAP4K4, MIB1, NCBP1, PANK1, PANK3, PTH1R, PTPRN2, R3HDM1, RCL1, RNGTT, SAMD4A, SLC12A3, SLIT2, SLIT3, SMC4, SREBF1, SREBF2, TMEM245, TRPM3, WDR82, WIZ, WWP2
Column: DataSheet1.XLSX-Detected_mature_miRBase_miRNAs-Unnamed_8
Caption: Click here for additional data file

Genes (63): ABCA1, ABHD17C, ADD2, AEBP1, AFAP1L2, AP2B1, ARHGAP10, ATF1, AXIN1, BET1L, BRWD1, CAPN11, CCN2, CCSER1, CKAP2L, CPNE8, DNAH9, EBF1, EEF1B2, EFTUD2, FAT1, FNBP1, GLUD1, GNL3, GPR149, ILRUN, ITIH5, KANSL3, LMTK2, LONRF3, LRRC7, LSAMP, MAP2K5, MIEF1, MOV10, MYCBP2, NCOR2, NEDD9, NET1, NSUN5, PDLIM7, PIEZO1, POLR1A, PPFIBP2, PRKG1, PRRC2C, PSMD4, RMND1, RNF44, SAMD12, SIM2, TAF3, TBL1X, TMCC1, TRAM2, TTC29, TTLL6, UPF1, ZBTB1, ZFAND2A, ZFHX3, ZNF521, ZNF830
Column: DataSheet1.XLSX-Novel_miRNAs-Unnamed_6
Caption: Click here for additional data file

Genes (49): AGTR1, AKAP17A, ATG4C, BMP8A, BRINP2, BRS3, BSDC1, CACNA1E, CCDC82, CDR2, CKB, CPEB1, DCAF7, DHX57, DPAGT1, FRG1, GMEB2, HAGH, HLCS, KCNJ13, KLHL18, LMX1A, LRRK1, MAPK8IP3, MILR1, MRPS25, MTSS1, MYCL, NEU3, NFS1, NID2, PCBP3, PDGFA, PHF6, PIGT, PLCL1, PLEKHM2, PTP4A3, RIPK4, SLCO5A1, STRBP, SYTL5, TMEM109, TRADD, TTK, TYW5, UNC79, UTP18, WDR75
Column: Table10.XLSX-Sheet1-Unnamed_10
Caption: Click here for additional data file

Genes (212): ACSL6, ADAR, ADGRD1, ADPRS, AFF1, AGRN, AGTR1, AHR, AICDA, ALDH18A1, ANAPC2, ANKS4B, ANO10, APOA4, ARHGAP40, ARHGEF3, ARL6IP4, ARMH4, ARVCF, ATG16L1, ATG3, ATP6AP2, ATXN1L, ATXN3, AVPR1B, AZIN2, B3GNT9, BACH2, BCL11B, BHLHE40, BRINP2, BRS3, BSDC1, C1GALT1, C1GALT1C1, C5, CAPN11, CAT, CCDC93, CCNJL, CCNK, CDC50A, CHEK1, CIAPIN1, CKB, CLPB, COL9A2, CPEB1, CRY2, CRYZ, CSMD3, CSRNP1, CSRP2, CTDSPL2, CTNNB1, DCUN1D3, DDX52, DHX57, DIP2C, DPF3, DQX1, DUSP15, ELMO3, EPCAM, EPHX1, EPN2, ERCC6, EXD2, EXOC3L4, FAM180A, FASTKD1, FAT1, FBXL20, FCSK, FHL1, FRG1, GAB3, GABRG1, GARNL3, GAS2L3, GMPPA, GPATCH8, GPR139, GPR141, GUCA1C, HACD1, HDC, HIP1, HLCS, IFFO1, IFT46, IL17B, INF2, INPP5K, IP6K1, IQGAP1, ISM2, KATNBL1, KCNC4, KCNH2, KCNT1, KIF9, KLHL28, KLHL7, LAMA1, LGR6, LIMD1, LMCD1, LRRC32, LRRC8A, LZTS1, MAFA, MAPK10, MAPK8, MATR3, MDH1, MFN2, MILR1, MRGBP, MTRF1L, MYPN, NAP1L4, NES, NEU3, NFS1, NIPAL4, NKTR, NMD3, NMUR1, NT5C2, ORMDL1, OSBP2, OSBPL8, OTOP3, PABPC1L, PCMTD2, PDGFA, PER3, PHLPP1, PICALM, PIEZO1, PISD, PLCH1, PLEKHG5, PPEF1, PRPH2, PRRX2, PTAFR, PTGFR, PTH1R, QRICH1, QSER1, RAG1, RAPGEF1, RASGEF1C, RAVER2, RETREG2, RHO, RPL22L1, SCN3B, SEL1L, SENP7, SETX, SH3D19, SH3PXD2A, SLC22A23, SLC30A4, SLC35B1, SLC6A17, SLCO5A1, SLITRK1, SMAD5, SMG7, SNRNP35, SNX25, SPAG5, SRRM3, STAR, STRADB, STXBP4, SYNE2, SYNGR3, TAOK1, TBC1D13, TCP11L1, TFEB, THRA, TJAP1, TMEM100, TMEM106B, TMEM132A, TMEM200A, TMEM268, TNFSF4, TRPV4, TTBK2, TTLL7, TXNDC5, UNC79, USP33, USP43, USP47, USP53, VPS72, VWC2, WDR17, WRN, XKR4, ZDHHC5, ZMYM3, ZNF207, ZSWIM8
Column: Table7.XLSX-Sheet1-Unnamed_10
Caption: Click here for additional data file

Genes (37): ATG16L1, BRS3, CCNJL, CIAPIN1, CLPB, COL9A2, CPEB1, CRAT, DQX1, EIF2B2, EPHX1, ERG, EXD2, FIP1L1, GALR2, GPR139, HLCS, HSPB7, INPP5E, KATNBL1, KCNT1, KLHL21, KLHL7, LRRC3C, MILR1, NFS1, NT5C2, PDE6C, PDGFA, PHLPP1, PRPH2, RAG1, RALGDS, SCN2B, SLCO5A1, USP47, ZNF609
Column: Table6.XLSX-Sheet1-Unnamed_10
Caption: Click here for additional data file

Genes (133): A4GALT, AANAT, AARS1, ABCC2, ACSL6, ACTN1, ADPRS, ARMH4, ARSA, ASPN, ATP10A, ATXN1L, BCL2L1, BRS3, C1QTNF6, CACNA1E, CADM3, CAMTA1, CASP8AP2, CBX3, CC2D2A, CCDC93, CD109, CDC50A, CFAP57, CIP2A, COL18A1, COPB2, CPEB1, CSRNP1, CTSH, DDX54, DNAH3, DOCK2, EFNB1, EMX1, ERRFI1, ESR1, FASTKD1, GMNC, GOLGA1, GOLGB1, HECTD4, HLCS, HORMAD2, HSP90AA1, HTR4, IFFO1, IRS1, JPH2, KAT14, KCNJ11, KCNT1, KLHL26, LCA5L, LETM1, LGR6, LRRC8A, MAFF, MICALL2, MIEN1, MILR1, MRPL27, MTCL3, MXRA8, NAAA, NBR1, NECAB1, NEURL1B, NFE2L2, NFKB1, NFS1, NUSAP1, OSBP2, P2RY14, PABPC1L, PAQR9, PCSK7, PDGFA, PIEZO1, PIK3AP1, PIK3CA, PIK3R5, PKNOX1, POLR1B, PPARD, PPP1R17, PPP2R5E, PTCRA, PTH1R, RAG1, RAP1B, RASSF2, RAVER2, RBBP8NL, RC3H2, RCAN3, REM1, RFX7, RHCG, SCAP, SEC31A, SIPA1L2, SLC26A6, SLC26A9, SLC27A4, SLC6A17, SLC7A1, SLCO5A1, SNX22, SPAG5, ST13, STAR, STON2, SYNGR3, SYNPO2, TIMM44, TINAGL1, TJAP1, TKT, TMEM132A, TMEM164, TMEM203, TMF1, TTC16, UBE2G1, USP54, VAT1, WRN, ZBTB17, ZDHHC3, ZDHHC9, ZSWIM8
Column: Table12.XLSX-Sheet1-Unnamed_10
Caption: Click here for additional data file

Genes (240): A4GALT, AADAT, AANAT, ABCB5, ABCC8, AFF1, AGRN, AICDA, ALDH18A1, ALK, ALPK3, ANAPC2, ARFIP1, ARHGAP40, ARHGDIG, ARHGEF3, ARL6IP4, ARMH4, ARVCF, ATG3, ATG4C, ATP10A, ATP2C1, ATP5F1B, ATP5PB, ATP6AP2, AZIN2, BAIAP2L1, BCL11B, BMP10, BMP8A, BTBD19, C1QTNF6, C5, CACNA2D3, CADM3, CASP8AP2, CCDC93, CCN5, CCT6A, CDH22, CDR2, CEP55, CEP70, CHADL, CHEK1, CLVS2, COLQ, CPEB1, CSRNP1, CTDSPL2, CX3CR1, DAB1, DBNDD1, DCLRE1A, DCX, DDX54, DENR, DLGAP3, DNAL4, DTD2, EDA2R, EGR1, EIF2B2, ELOVL3, EMX1, EPN2, ETAA1, EXOC8, FAM107B, FAM180A, FGFRL1, FGGY, FHL1, FOXE3, FRAS1, FSD2, G2E3, GAB3, GAS2, GATB, GMEB2, GMNC, GMPPA, GNB5, GOLGA1, GPATCH2, GPR141, GPX3, GRM1, HACD1, HECTD4, HIF1A, HNRNPH3, HOXA9, HPX, HSPB7, IL17B, IL18, INF2, INTS2, IQUB, ITIH5, JCHAIN, KCNC4, KIF9, LDB1, LDLRAD4, LIN28B, LPGAT1, LRAT, LRRC32, LRRC3C, LRRC4C, LZTS1, MAIP1, MAP3K3, MAPK10, MASP1, MATR3, MED19, MED21, MEF2D, MFSD1, MGAT5, MICALL2, MXRA8, MYPN, NAB1, NAGA, NAV2, NBR1, NECAB1, NEK9, NEU3, NFYB, NIPAL4, NMUR1, NOTCH2, NR3C2, ORMDL1, OSBPL8, PCMTD2, PDGFA, PDLIM3, PDZRN4, PHC1, PHF6, PIP4K2B, PKP3, PLCH1, PLCL1, PLPP5, POLDIP2, PPARD, PPP1R17, PPP1R21, PPP2R5E, PPP6R3, PROX1, PRRX2, PTCD1, PTCRA, PTGR3, PTH1R, PTX3, QRICH2, RAB38, RAB5A, RABL6, RAC3, RALGAPB, RALGDS, RAVER2, RBBP8NL, REL, RGL1, RHEX, RIPK4, RNF14, RRP12, RYR1, SBNO1, SCAP, SCN2B, SDK2, SEMA7A, SGPP1, SH3PXD2A, SIPA1L2, SLC1A2, SLC35F6, SLC6A7, SLITRK1, SMG7, SNAP29, SNAP47, SNX16, SOST, SPHK1, SPOPL, STK36, SYNJ2, SYTL5, TAOK1, TBP, TCP11L1, TDRD5, TIMM44, TKT, TLE3, TLR5, TMEM170B, TMEM200A, TMEM203, TMEM229B, TMEM268, TMEM45A, TMEM74, TNFRSF6B, TNRC18, TRAF2, TTC7A, TTK, TYMS, UBE2J2, USP43, USP53, UST, VAT1, VPS37C, VPS72, VRK2, WDR75, XPC, XPO6, ZBTB10, ZHX3, ZNF106, ZNF609
Column: Table9.XLSX-Sheet1-Unnamed_10
Caption: Click here for additional data file

Genes (49): AGRN, ARSA, ARVCF, BCL11B, CAMTA1, CDH22, CHEK1, COL18A1, CTSH, DAB1, EDA2R, EGR1, ERG, ESR1, EXOC8, FGFRL1, GPR141, HACD1, HNRNPH3, HPX, HSP90AA1, HTR4, JPH2, KAT14, KIF9, MEF2D, MRPL27, MTCL3, MYPN, NAAA, NECAB1, PAQR9, PCSK7, PIK3R5, RCAN3, REM1, RRP12, SDK2, SEC31A, SLC26A9, SNX22, SPHK1, STK36, TLE3, TMEM132A, TMEM164, TMF1, UBE2G1, ZBTB17
Column: Table8.XLSX-Sheet1-Unnamed_10
Caption: Click here for additional data file

Genes (31): ABCC8, ASPN, CCDC93, CD109, COPB2, CPEB1, CSRNP1, CTSH, CX3CR1, DENR, FSD2, HSP90AA1, LETM1, MRPL27, NFYB, NUSAP1, PAQR9, PDGFA, PPP2R5E, PTH1R, RAB5A, RASSF2, REM1, SEC31A, ST13, SYNPO2, TMEM132A, TMEM164, TMEM229B, TMF1, TNFRSF6B
Column: Table11.XLSX-Sheet1-Unnamed_10
Caption: Click here for additional data file

Paper: PMC10701595
